Paper: PMC12047251
Source: Rummagene, which extracts columns of genes from supplementary tables. Genes are given as human symbols even where the study used another organism, and not in the table's order.

Column: 769.nxml-Table_1-Unnamed_0
Genes (20): AR ATN1 ATXN10 ATXN2 ATXN3 ATXN7 BEAN1 C9orf72 CACNA1A CNBP DAB1 DMPK FGF14 FMR1 FXN HTT NOP56 PPP2R2B RFC1 TBP

Column: 769.nxml-Table_1-Gene
Genes (18): ATN1 ATXN1 ATXN10 ATXN7 C9orf72 CACNA1A CNBP DAB1 DMPK FGF14 FMR1 FXN HTT NOP56 PPP2R2B RFC1 TBP TWNK

Column: 769.nxml-Table_2-Disease
Genes (5): FGF14 FXN NOP56 RFC1 TWNK

Column: 769.nxml-Table_3-Gene
Genes (7): ANO10 CACNA1G HEXA PNPT1 SPG7 STUB1 TTBK2

Column: 769.nxml-Table_3-Disease
Genes (6): ANO10 CACNA1G PNPT1 SPG7 STUB1 TTBK2

Column: Supplemental_Table_S4.docx-0-Gene
Genes (6): CACNA1A CACNA1G KCND3 NPTX1 PRKCG STUB1

Column: Supplemental_Table_S5.xlsx-ST5_Sequencing_Depth_By_Interva-Unnamed_1
Genes (309): AAAS ABCA2 ABCB7 ABCD3 ABHD12 ACBD5 ACO2 ADGRG1 ADPRS AFF2 AFF3 AFG3L2 AHI1 AMPD2 ANO10 AP1S2 APTX AR ARL13B ARSA ARX ATG5 ATG7 ATM ATN1 ATP13A2 ATP1A3 ATP8A2 ATXN1 ATXN10 ATXN2 ATXN3 ATXN7 BEAN1 BRAT1 C9orf72 CA10 CA8 CACNA1A CACNA1G CACNA1H CAMTA1 CAPN1 CASK CBL CBY1 CC2D2A CCDC88C CDH22 CEP290 CEP41 CHP1 CLCN2 CLN5 CLN6 CLP1 CNBP COA7 COG5 COQ4 COQ8A COX20 CP CPLANE1 CRPPA CSF1R CSTB CTBP1 CWF19L1 CYP27A1 CYP2U1 DAB1 DACH1 DARS2 DCC DCLK1 DDHD2 DHDDS DIP2B DKC1 DMD DMXL2 DNAJC19 DNAJC5 DNMT1 DPYSL5 EBF3 EIF2B2 EIF2B5 ELOVL5 EPM2A ERCC4 EXOSC3 EXOSC5 FA2H FAT2 FBXL4 FGF14 FKRP FLVCR1 FMR1 FOLR1 FOXL2 FRA10AC1 FXN GBA2 GDAP2 GEMIN5 GFAP GIPC1 GJC2 GLS GOSR2 GPAA1 GRID2 GRM1 GSS HARS1 HEATR5B HEXA HEXB HTT IRF2BPL ITM2B ITPR1 JPH3 KCNA1 KCNA2 KCNC3 KCND3 KCNJ10 KCNN2 KCNQ2 KIF1A KIF1C KIF7 KLHL30 LAMA1 LARGE1 LARS2 LIG3 LMNB1 LRP12 MAG MAPK8IP3 MARCHF6 MARS2 MINPP1 MKS1 MORC2 MRE11 MSTO1 MT-ATP6 MTCL1 MTERF3 MTFMT MTPAP MTTP MVK NAXE NHLRC1 NIPA1 NKX2-1 NKX6-2 NOP56 NOTCH2NLC NPC1 NPC2 NPHP1 NUBPL NUS1 OFD1 OPA1 OPHN1 PABPN1 PAX6 PDYN PEX16 PEX6 PEX7 PHGDH PHOX2B PHYH PI4KA PIGS PITRM1 PLA2G6 PLD3 PNKD PNKP PNPLA6 PNPT1 POLG POLR3A POLR3B POLR3K POMGNT1 POMGNT2 POMT1 POMT2 POU4F1 PPP2R2B PRDM12 PRDX3 PRICKLE1 PRKCG PRNP PRPS1 PRRT2 PTF1A PTRH2 PUM1 RAPGEF2 RARS2 RFC1 RFXANK RNF170 RNF216 ROBO3 RORA RPGRIP1L RUBCN RUNX2 RXYLT1 SACS SAMD12 SAMD9L SAR1B SCN1A SCN2A SCN8A SCYL1 SDHA SEPSECS SETX SHROOM2 SIL1 SLC17A5 SLC1A3 SLC25A46 SLC52A2 SLC6A1 SLC9A1 SLC9A6 SMPD4 SNX14 SOX3 SPR SQSTM1 SRD5A3 STARD7 STUB1 SUFU SYNE1 SYNGAP1 TAF1 TBC1D23 TBP TCF4 TCTN1 TCTN3 TDP1 TERT TGM6 THG1L TINF2 TMEM106B TMEM185A TMEM231 TMEM237 TMEM67 TNRC6A TPP1 TRPC3 TSEN15 TSEN2 TSEN34 TSEN54 TSFM TTBK2 TTC19 TTPA TUBA1A TUBA8 TUBB2B TUBB3 TWNK UBA5 UBR4 UBTF UCHL1 VAMP1 VLDLR VPS13D VPS41 VPS53 VRK1 WARS2 WDR73 WDR81 WFS1 WWOX XRCC1 XYLT1 YEATS2 ZFYVE26 ZIC2 ZIC3 ZNF713

Column: Supplemental_Table_S6.docx-0-Gene
Genes (5): ATXN1 ATXN2 ATXN3 ATXN7 CACNA1A

Column: Supplemental_Table_S8.docx-0-Target_loci
Genes (21): AR ATN1 ATXN1 ATXN10 ATXN2 ATXN3 ATXN7 BEAN1 C9orf72 CACNA1A CNBP DAB1 DMPK FGF14 FMR1 FXN HTT NOP56 PPP2R2B RFC1 TBP
